Gene lists read by software from the paper's tables and supplementary files (Rummagene). Names were converted to human gene symbols, whatever the organism studied; row order is not kept.

Genes (6): DOT1L FLT3 SELE TP53 IL3RA CD33
Column: children-07-00012.nxml--Target
Caption: an antibody can lead to increased dose intensity with reduced toxicity [6] (Figure 1, **Table 1**)  Selected novel AML therapies currently in clinical trials in children and adultsCD33MesothelinCD123E-selectinDOT1LKMT2A rearrangement or NPM1 mutationKMT2A rearrangementRAS-pathway mutationsMDM2 antagonistTP53FLT3

Paper: PMC7072702
